Source: Rummagene, which extracts columns of genes from supplementary tables. Genes are given as human symbols even where the study used another organism, and not in the table's order.

Genes (11): ALG5, ALG6, ALG8, ALG9, DNAJB11, GANAB, IFT140, NEK8, PKD1, PKD2, PKHD1
Column: v1.xml-Table_1-Gene

Paper: PMC13563424
